Paper: PMC7374176 (part 1 of 2)
Gene lists read by software from the paper's tables and supplementary files (Rummagene). Names were converted to human gene symbols, whatever the organism studied; row order is not kept.

Column: mmc10.xlsx-Additional_file_879_virus_genes-search_term; mmc10.xlsx-Additional_file_879_virus_genes-match_term; mmc10.xlsx-Additional_file_879_virus_genes-gene
Caption: 879 genes involved in virus-related GO and KEGG enrichment terms, we predicted 2014 drugs (**Additional File 7**)  Additional File 7Prediction of the potential therapeutic drugs based on genes directly enriched in virus functional terms
Genes (361): ABCC9, ABL1, ABL2, ACE2, ACKR3, ACTB, ADCY1, ADCY2, ADCY5, ADCY6, ADRM1, AGT, AKR1B1, AKT1, AKT2, AKT3, ANGPT2, ANPEP, APAF1, APC, APOB, APOE, AQP1, ARF1, ASIC1, ATF2, ATF4, ATM, ATP1A1, ATP1A2, ATP6V1A, ATP6V1B2, ATR, AURKB, AVPR1A, AXL, B2M, BAD, BAX, BCAR1, BCL2, BCL2L1, BCL2L11, BDKRB2, BIRC2, BIRC3, BLM, BTK, BTRC, C1QBP, C3, C5, CALM1, CALR, CANX, CARD9, CASP1, CASP2, CASP3, CASP5, CASP8, CASP9, CAV1, CCL11, CCL17, CCL18, CCL2, CCL21, CCL22, CCL25, CCL3, CCL4, CCL5, CCL7, CCL8, CCNA2, CCND1, CCND2, CCND3, CCNE1, CCR1, CCR2, CCR3, CCR4, CCR5, CCR6, CCR8, CCR9, CD19, CD247, CD28, CD3D, CD3E, CD3G, CD4, CD40, CD40LG, CD44, CD55, CD58, CD74, CD80, CD86, CD8B, CDC25C, CDC42, CDK1, CDK2, CDK4, CDK6, CDK9, CDKN1A, CDKN1B, CDKN2A, CDKN2B, CFL1, CHD1, CHEK1, CHEK2, CHRM2, CHUK, CLOCK, CLU, CNGA1, COL1A1, COL1A2, COL2A1, COL4A1, COL4A2, COL4A3, COL4A4, COL4A5, COL4A6, COL6A1, COL6A2, COL6A3, COL6A5, COL6A6, CR1, CR2, CREB1, CREBBP, CRTC1, CRTC2, CRY1, CSF1, CSF1R, CSF2, CSNK1A1, CTBP1, CTNNB1, CTSB, CUL4A, CX3CL1, CX3CR1, CXCL10, CXCL12, CXCL2, CXCL8, CXCR1, CXCR2, CXCR3, CXCR4, CXCR6, CYCS, CYP1A1, DDB1, DDIT4, DEFA1, DMD, DPP4, E2F1, E2F2, E2F3, EGF, EGFR, EGR2, EIF2AK2, EIF2AK3, EIF2B1, EIF2S1, EIF4EBP1, ELK1, ENG, ENTPD1, EP300, EPHA2, EPO, ERCC6, ETS2, F2RL1, FADD, FAS, FCER2, FDPS, FGF2, FGR, FN1, FNTA, FNTB, FOS, FOSL1, FOXO1, FOXP3, FURIN, FYN, FZD1, FZD2, FZD5, FZD6, FZD7, FZD8, GADD45A, GAS6, GCLC, GJA1, GNA11, GNAI1, GNAQ, GNAS, GNAT1, GNB3, GNG2, GNG7, GOT1, GRB2, GRK1, GRK2, GRK4, GRK7, GRM1, GSK3B, GSN, GUCA1A, GUCY2F, GYPA, HABP4, HCK, HDAC1, HDAC10, HDAC11, HDAC2, HDAC3, HDAC4, HDAC5, HDAC6, HDAC7, HDAC8, HDAC9, HES1, HIF1A, HIPK2, HLA-A, HLA-B, HLA-DQA1, HLA-DQB1, HLA-DRA, HLA-DRB1, HPN, HRAS, HSF1, HSP90AB1, HSPA1A, HSPA5, HSPA8, HSPB1, HTR2A, HTRA1, HUS1, HVCN1, HYAL2, IBSP, ICAM1, IDE, IFI27, IFIT1, IFNA1, IFNAR1, IFNAR2, IFNB1, IFNG, IFNGR1, IFNGR2, IFNL3, IFNLR1, IKBKB, IKBKE, IKBKG, IL10, IL10RB, IL12A, IL12B, IL13, IL15, IL18, IL1B, IL1R1, IL1R2, IL2, IL23A, IL2RA, IL2RG, IL6, IL6R, IL6ST, ILF3, INSR, INSRR, IRAK1, IRF2, ISG15, ISG20, ITGA2, ITGA2B, ITGA4, ITGA5, ITGAL, ITGAV, ITGB1, ITGB2, ITGB3, ITGB4, ITGB5, ITGB6, ITGB7, ITPR1, ITPR2, ITPR3, JAK1, JAK2, JAK3, JUN, KAT2A, KAT2B, KAT5, KCNJ2, KCNJ8, KCNK18, KCNK4, KDM1A, KRAS, LAMA1, LAMA2, LAMA3, LAMA4, LAMA5, LAMB1, LAMB2, LAMB3, LAMB4, LAMC2, LAMC3, LAMP1, LCK, LCN2, LDLR, LGALS1, LIMK1, LTA, LYN, MAG

Column: mmc6.xlsx-A549-geneSymbol
Caption: A549-ACE2, Calu3 and NHBE cells, we obtained 460, 1109, 1967 and 117 DEGs, respectively (**Additional File 3**)  Additional File 3Results of differential gene expression analysis of SARS-CoV-2-infected and uninfected human cell lines
Genes (427): ABCA1, ABI3BP, ABLIM3, ACAP3, ACOX2, ACY3, ADCY5, ADH1C, ADH6, ADM2, ADPRM, ADRA1D, ADRA2A, ADTRP, AGR2, AKAP12, AKR1C1, ALDH16A1, ALDH1L1, ALDH1L2, ALDH3A1, AMBP, AMPD3, ANK2, ANKS4B, ANTXR2, ANXA13, AOX1, APOBEC3H, APOBR, AQP3, ARID3C, ARRB1, ARRDC4, ARX, ASB4, ASNS, B3GNT5, B4GALNT2, BACH1, BCAS1, BCAT1, BCL2A1, BEAN1, BIN1, BIRC3, BMAL2, BMPER, BNC2, BPIFB1, C1QTNF6, C1R, C1orf53, C9orf152, CBS, CCBE1, CCDC34, CCL20, CCL5, CCN5, CD274, CD8A, CDCP1, CDH16, CDH2, CDH3, CDHR4, CDKN2C, CEACAM1, CEBPG, CFP, CHAC1, CHGA, CIDEC, CIMAP1C, CKMT1A, CLDN1, CLDN11, CLIC4, CLMP, CLU, COL12A1, COL22A1, COL9A3, COXFA4L3, CPLX2, CPM, CPN1, CREB5, CREBRF, CRIP3, CRTAC1, CRYM, CSF2, CSGALNACT2, CST1, CUX2, CYP4F12, DACT2, DAW1, DDC, DDX60, DDX60L, DEFB1, DEGS2, DHRS2, DLX2, DPEP1, DSCAML1, DTX3L, DYNLT2, EDN3, EFCAB12, EFEMP1, ELN, ENTPD2, ENTPD8, EPHB3, EPHX1, EPS8L3, EREG, ESPNL, ETS1, ETV2, FAM131B, FASTK, FCGBP, FDXR, FEZ1, FGF2, FGFR2, FGFR3, FGFR4, FILIP1L, FRMD6, FSTL1, FUT1, FXYD2, FYN, GBP1, GBP3, GCAT, GCNT4, GJA1, GJB1, GLIPR1, GPR160, GPR162, GPR35, GPX2, GRB10, GREM1, GSTA2, H2AC17, H2AC20, H2BC13, H2BC17, H2BC18, HABP2, HAO1, HCLS1, HEG1, HELZ2, HGD, HGFAC, HK2, HLA-DMA, HLA-DMB, HMGA2, HMGN5, HOXD10, HRH1, HSPA1A, HSPA1B, ICAM1, IFI16, IFIH1, IFITM10, IL11, IL1A, IL1B, IL1R2, IL1RAP, IL20RB, IL31RA, IL6, INHBE, INPP5D, INSL4, IRAK2, IRF4, ISM2, ITGA2, ITGAL, ITGB3, IZUMO4, JMJD8, KCNE3, KCNE4, KCNK5, KCNQ3, KCTD16, KIAA1549L, KIF12, KIF1A, KIF5C, KLF11, KLF7, KLF9, KLHL4, KRT20, L1CAM, LAG3, LAMA4, LAMC2, LGALS2, LGALS4, LGALS9, LIAT1, LIN7A, LIPE, LOXL2, LRRC8C, LST1, LTBP2, MAF, MAGIX, MAP1A, MAP2, MCF2L, MMP1, MMP10, MOB3B, MOXD1, MPZ, MTHFD2, MUC20, MUC5B, MX1, MXD3, MXI1, MYO1A, MYZAP, MZB1, N4BP3, NAV3, NCALD, NCF2, NDRG1, NEB, NECAB2, NEU4, NHERF1, NHERF2, NHERF4, NIBAN1, NIPAL4, NKX3-2, NOX1, NPFF, NR0B1, NRGN, NRIP3, NSUN7, NT5DC2, NT5E, OGFRL1, OLFML3, OLR1, OSGIN1, OSMR, OVGP1, P4HA1, PACSIN1, PALM2AKAP2, PARP9, PCDH1, PDE5A, PDGFB, PDP1, PDZK1, PHLDB2, PHYHIPL, PIERCE1, PIK3R3, PIWIL2, PKDCC, PLAU, PLEKHG1, PLOD2, PODXL, PPARGC1A, PPP1R3B, PRKG2, PRODH, PRR15, PRR15L, PRR22, PSAT1, PSPN, PTPRE, PTX3, PXDN, QPRT, RAB26, RAB37, RAB39B, RAB3A, RABEP2, RAI14, RAP1GAP, RASGRF2, RASGRP1, RASL11A, RBMS3, RCN3, RGS14, RHOV, RIGI, RND3, RNF208, RNF43, RNFT2, ROS1, RPS6KA2, RUNX2, SAMD11, SAMD4A, SAMD9, SAMD9L, SAT1, SCG5, SELENBP1, SEMA4G, SEMA7A, SERPINA10, SERPINA6, SERPINE1, SERPINF2, SGCA, SLC16A6, SLC22A11, SLC23A1, SLC27A3, SLC39A5, SLC4A7, SLC5A11, SLC67A1, SLC6A15, SLC7A7, SLC8A1, SLFN5, SMURF2, SNRNP70, SOD2, SORCS2, SOX2, SOX9, SPATA12, SPDEF, SPEF1, SPMAP2, SSTR5, ST8SIA4, STAT1, STC1, STC2, STX11, SYK, SYNGR4, SYP, SYT6, SYT9, TAT, TBXAS1, TEX22, TGFA, TIPARP, TJP3, TM4SF4, TM4SF5, TMEM154, TMEM156, TMEM253, TMEM37, TMEM87B, TMT1B, TNFAIP6, TNFRSF1B, TNFRSF9, TPPP3, TRABD2A, TREM1, TRIM36, TSC22D3, TSPAN2, TST, TUBA8, TXNIP, UBXN11, UCP2, UGCG, ULBP1, UNC5B, UPK1B, USH1C, USP44, USP53, VASN, VAV3, VDR, VEGFA, VIL1, VLDLR, VMO1, VWA5B2, XDH, ZC3H12C, ZEB2, ZFAND1, ZFPM1, ZNF311, ZNF426, ZNF444, ZNF525, ZNF595, ZNF699

Column: mmc6.xlsx-A549-ACE2-geneSymbol
Genes (992): ABL2, ACAA2, ACAN, ACBD3, ACHE, ACO2, ACOX3, ACSS1, ACTG2, ACTN4, ADAM19, ADCY10, ADCY5, ADCY9, ADH1C, ADI1, ADM5, ADNP2, ADORA2A, ADPRHL1, ADRA1B, AEBP2, AEN, AGBL3, AGR2, AGT, AHCY, AHNAK, AKR1B1, ALDH1B1, ALDH1L2, AMBP, ANK1, ANKAR, ANKRD1, ANKRD12, ANKRD18B, ANKRD2, ANKRD49, ANKRD53, ANO10, ANO9, ANXA1, ANXA10, ANXA2, ANXA9, AOC2, AOC3, AP1M2, AP2M1, APAF1, APC2, APLP2, ARC, AREG, ARHGAP30, ARHGAP40, ARID2, ARID3B, ARID4B, ARL14, ARL4D, ARL5B, ARMCX5, ARRDC3, ARRDC4, ARX, ASPM, ASS1, ATAD2B, ATF3, ATP6V1G2, AXL, B3GALNT2, B3GNT5, B3GNT7, BAG4, BBC3, BCAP31, BCAS1, BCL10, BCL11B, BCL3, BCORL1, BDKRB2, BDP1, BHLHE41, BMP1, BRAF, BRD10, BRD4, BRPF1, BTG1, BTG2, BTN2A2, C11orf96, C1R, C1S, C1orf116, C1orf52, C2orf66, C3, C3orf38, C6orf58, C6orf62, CA2, CACNG4, CACTIN, CAPG, CAPZB, CARD9, CATSPERD, CAV1, CBR3, CCDC13, CCDC144A, CCDC33, CCDC71L, CCDC81, CCHCR1, CCL2, CCL20, CCL4, CCNG2, CCNL1, CCNT1, CCNT2, CCR6, CD200R1, CD300LB, CD302, CD68, CD79A, CD81, CD82, CD83, CDC14A, CDC42EP1, CDH16, CDH17, CDH4, CDK1, CDK5R1, CDK8, CDKL3, CDKN1B, CEBPB, CEBPD, CELF1, CENPA, CEP350, CEP85L, CEP95, CFB, CFI, CFP, CGN, CHD1, CHD2, CHEK2, CHIC1, CHIC2, CHST2, CILK1, CIMAP1B, CLK1, CLK4, CLU, CMPK2, CMTM7, CMYA5, CNIH2, CNNM2, CNOT4, COL11A2, COL17A1, COL2A1, COL4A1, COL4A2, COL4A6, COL6A1, COLEC11, COPS6, CORO6, CPA4, CPE, CPEB2, CPEB4, CPM, CREBRF, CRKL, CRTC2, CSF1, CSF3, CSGALNACT2, CSH2, CSRNP1, CSRP1, CST1, CST2, CTDSP2, CTDSPL, CXCL1, CXCL2, CXCL3, CXCL5, CYLD, CYP27A1, DARS2, DBP, DCAF4L1, DCUN1D3, DDC, DDIT3, DDX20, DENND1B, DEPDC7, DHCR24, DHCR7, DHRS2, DIDO1, DKK3, DLL4, DLX2, DMBT1, DMTF1, DNAH17, DNAH2, DPP3, DPP4, DPYSL5, DRAP1, DUSP6, DUSP8, DYNLT2, DYRK1A, EAF1, EBP, ECH1, EDN2, EFNA1, EFNA3, EFNB1, EFNB3, EGR1, EGR2, EGR3, EID2B, ELAPOR1, ELL, ELL2, EMP1, EMP3, EPB41L2, EPC1, EPHX1, EPM2AIP1, EREG, ERF, ERI2, ESF1, ETV3, EVA1C, EVPL, EXOC8, EXOSC1, EYA3, EZR, FADS2, FAM114A1, FAM171A1, FAM174A, FAM76B, FAM8A1, FBN1, FBXO48, FBXO5, FBXW7, FCGBP, FCHO2, FDFT1, FDPS, FEM1C, FERRY3, FGA, FGB, FGF18, FGFBP1, FGFR1OP2, FGG, FILIP1L, FLCN, FNIP1, FOS, FOSB, FOXA2, FOXC1, FOXC2, FOXD1, FOXD3, FOXD4L1, FOXN2, FOXO3B, FOXQ1, FRAS1, FRMD4B, FRS2, FSD1L, FST, FZD5, G6PD, GADD45A, GADD45B, GALNT5, GATM, GCH1, GDF15, GDNF, GDPD5, GDPGP1, GEM, GJB4, GLP2R, GOLGA6B, GOLGA6C, GOLGA6L4, GORAB, GPATCH8, GPBP1, GPBP1L1, GPC1, GPCPD1, GPD1L, GPR142, GPR3, GPR39, GPRIN3, GPSM1, GPT2, GPX3, GRAMD1B, GRHL1, GRIN1, GRIN2C, GRPEL2, GSN, GSPT2, H1-0, H1-10, H1-3, H1-4, H2AC13, H2AC15, H2AC17, H2AC25, H2AC6, H2AJ, H2BC11, H2BC14, H2BC18, H2BC21, H2BC26, H4C11, H4C5, H4C9, HABP2, HAUS8, HBP1, HCFC2, HDAC9, HELB, HES1, HES4, HES7, HIVEP1, HIVEP2, HLA-B, HLA-F, HMGA1, HMGN2, HMMR, HNRNPH3, HOGA1, HOXA3, HOXB13, HOXB3, HPCAL1, HPX, HRH3, HSF2, HSPA6, HSPG2, HYCC2, ICAM1, ICAM5, ICOSLG, ID1, ID3, ID4, IER2, IER3, IER5, IER5L, IFI6, IFIT2, IFITM2, IGFBP1, IGFBP6, IGFBP7, IKZF5, IL1A, IL23A, IL6, IL6R, ING1, ING3, INO80, INO80D, INSIG1, INTS6, IPMK, IRF1, IRF2BPL, IRF7, IRF9, IRGQ, IRX3, ITGA6, ITGA9, JAK2, JMJD1C, JUN, JUNB, JUND, JUP, KANSL1, KAT6A, KBTBD8, KCNJ16, KCNK6, KCNN1, KDM6A, KDM6B, KIAA1586, KIF20A, KIF20B, KLF10, KLF5, KLF9, KLHL11, KLHL4, KRABD3, KRABD5, KRT15, KRT19, KRT20, KRT4, LACC1, LAMB1, LAMB3, LAMC2, LAMTOR3, LBH, LBP, LCORL, LDHD, LDOC1, LGALS1, LGALS9, LHPP, LIG4, LIN37, LIPC, LIPH, LMF1, LMTK1, LPAR6, LPIN1, LRATD2, LRCH2, LRG1, LRIF1, LSS, LTB, LYSMD3, MACF1, MAFF, MAFK, MAGOHB, MAMLD1, MAP3K8, MAP3K9, MAP4K2, MAPK8IP2, MAPRE2, MARCKS, MAST4, MATN2, MBD5, MBIP, MBLAC2, MBOAT7, MCL1, MDM2, MDM4, MED13, MED26, MED9, METTL18, MEX3C, MFGE8, MICAL2, MICALL1, MIER1, MIER3, MIPEP, MITD1, MKRN3, MMRN2, MOBP, MPDU1, MSI1, MSL2, MSMO1, MST1R, MVD, MXD1, MYH9, MYLK3, MYNN, MYOM3, MYSM1, N4BP3, NALCN, NAP1L2, NBPF10, NDUFA2, NDUFB8, NECAP1, NES, NEU3, NEURL2, NEURL3, NFAT5, NFE2L3, NFIL3, NFKB1, NFKB2, NFKBIA, NFKBIB, NFKBID, NFKBIE, NFKBIL1, NFKBIZ, NGDN, NGFR, NHERF1, NID2, NIPAL3, NIPBL, NNMT, NOC4L, NOG, NPHS1, NPY1R, NR1D1, NR4A1, NR4A2, NR4A3, NRXN3, NSDHL, NTNG2, NXT1, NXT2, OGDH, OLFML2A, OR13A1, OTUB2, OTUD3, OVOL1, OXTR, P2RY2, P4HA2, PABPN1, PANX2, PAPLN, PAPOLG, PARD6B, PARP4, PAXBP1, PCDHAC1, PCDHAC2, PCDHGC3, PCF11, PCYT2, PDE10A, PDE4B, PDE4C, PDE4D, PDGFB, PDLIM7, PELI1, PER1, PER3, PFKP, PGAP1, PHB1, PHIP, PHOSPHO2, PIGA, PIM1, PIM3, PINK1, PINLYP, PLD6, PLEK2, PLEKHF2, PLEKHG2, PLK4, PLOD1, PLXNA2, PMAIP1, PMF1, PNN, PNRC1, PNRC2, POLR1H, POU2F1, POU2F2, PPARGC1A, PPFIA3, PPIL4, PPL, PPM1D, PPM1E, PPP1R10, PPP1R15A, PPP1R15B, PPP1R18, PPP4R4, PPTC7, PRDM1, PRDM16, PRG4, PROC, PROM1, PROX1, PRPF38A, PRPF39, PRR14, PRX, PSAP, PSG4, PSG5, PSMC3IP, PTGER3, PTGS2, PTP4A1, PTPRN2, PTX3, PURB, PYROXD2, PYY, RAB24, RAB27A, RAB2B, RAB33B, RAB3B, RAD54B, RAP2B, RARRES1, RASA2, RASD1, RASGRP1, RASGRP3, RASSF6, RASSF8, RASSF9, RBAK, RBBP6, RBM12B, RBM15, RBM48, RBM7, RBPJ, RCAN1, RCHY1, REL, RELB, RGS16, RHOV, RIMKLB, RIMOC1, RLF, RLIM, RNASEK, RNF11, RNF138, RNF169, RNF6, RRAD, RRAGB, RSBN1, RSF1, RSRC2, S100A3, SAA2, SAMD11, SAMD14, SAP30, SCAF4, SCARA3, SCEL, SDE2, SELE, SEMA4A, SENP7, SERPINA3, SERPINE1, SERPINH1, SERTAD2, SERTAD3, SH3BGRL3, SH3RF2, SIAH1, SIM2, SIMC1, SIX4, SKIL, SLC12A6, SLC12A7, SLC16A2, SLC16A6, SLC19A3, SLC1A4, SLC24A2, SLC30A1, SLC38A4, SLC45A4, SLC6A15, SLC7A2, SLCO2B1, SLCO5A1, SMARCA2, SMC4, SMCHD1, SMNDC1, SNAP25, SNIP1, SNX16, SOCS3, SOCS4, SOCS5, SORL1, SOX2, SP3, SPNS2, SPON2, SPRED1, SPRY1, SPRY4, SPTSSA, SRFBP1, SSTR5, STK32B, STMN4, STPG1, STRIP2, STRN3, SUN2, SYNE3, TAF13, TAF1D, TAF3, TAGLN, TBK1, TBX2, TBX4, TBXAS1, TCERG1L, TCN2, TDRKH, TECR, TEF, TET2, TET3, TFCP2L1, TGIF2, TGM2, TGS1, THAP1, THAP2, THBS1, THUMPD1, THUMPD2, TIAM2, TICAM1, TIFA, TIGD1, TIMP2, TINAGL1, TIPARP, TK1, TLE4, TLK2, TM4SF20, TM4SF4, TM7SF2, TMBIM6, TMEM107, TMEM170A, TMEM187, TMEM54, TNC, TNF, TNFAIP3, TNFAIP8, TNFRSF19, TNFSF14, TNK1, TOB1, TOPORS, TP53INP1, TPCN1, TRAFD1, TRIM29, TRIM45, TRIM59, TRMT10C, TRPV3, TRUB1, TSC22D2, TSPAN1, TSPAN18, TSPAN8, TSPO, TSPYL4, TSSK6, TTBK2, TTC21B, TTC32, TTC33, TUBA1A, TUBA4A, TUBB2A, TUBB4A, TXNIP, TYW5, UAP1L1, UBALD2, UBE2C, UBR5, UCN2, UFM1, UNC13D, UNC5CL, UPK1B, USP15, USP21, USP36, USP37, USP42, USP43, USPL1, UTP15, VAMP2, VAT1L, VCPIP1, VEZF1, VGF, VIL1, VIM, VTCN1, WDR26, WDR89, WHR1, WNT9A, WRAP53, WTAP, YAF2, YOD1, YY1AP1, ZBED6, ZBTB1, ZBTB10, ZBTB11, ZBTB20, ZBTB21, ZBTB25, ZBTB34, ZBTB43, ZBTB48, ZBTB5, ZBTB6, ZBTB7B, ZC3H12A, ZC3H12C, ZC3H4, ZCCHC10, ZEB2, ZFC3H1, ZFP30, ZFP36, ZFP37, ZFPM1, ZFY, ZHX2, ZKSCAN8, ZNF12, ZNF121, ZNF134, ZNF14, ZNF155, ZNF16, ZNF165, ZNF184, ZNF185, ZNF211, ZNF222, ZNF225, ZNF24, ZNF254, ZNF264, ZNF267, ZNF274, ZNF280B, ZNF281, ZNF292, ZNF296, ZNF317, ZNF324, ZNF329, ZNF333, ZNF337, ZNF34, ZNF383, ZNF407, ZNF417, ZNF430, ZNF431, ZNF432, ZNF436, ZNF451, ZNF460, ZNF461, ZNF467, ZNF484, ZNF488, ZNF503, ZNF510, ZNF518B, ZNF543, ZNF546, ZNF551, ZNF555, ZNF557, ZNF566, ZNF567, ZNF57, ZNF579, ZNF594, ZNF596, ZNF614, ZNF615, ZNF627, ZNF639, ZNF641, ZNF654, ZNF658, ZNF669, ZNF675, ZNF678, ZNF708, ZNF711, ZNF721, ZNF764, ZNF77, ZNF770, ZNF776, ZNF79, ZNF799, ZNF8, ZNF805, ZNF830, ZNF845, ZNF92, ZRANB2, ZSCAN12, ZSCAN9, ZSWIM3, ZSWIM6, ZXDA

Column: mmc6.xlsx-Calu3-geneSymbol
Genes (1866): AADAT, ABCA1, ABCA12, ABCB8, ABCG5, ABHD14A, ABL2, ABTB2, ACAT2, ACHE, ACSS2, ACTBL2, ACTN2, ADAM22, ADAM8, ADAMTS4, ADAMTS6, ADAMTS9, ADAR, ADAT3, ADCK5, ADCY4, ADH1C, ADH6, ADI1, ADISSP, ADM, ADM2, ADORA2A, ADPRM, ADRA2A, ADRA2C, ADRB2, AFAP1, AFF4, AGFG2, AGMAT, AGO2, AGR3, AGTR1, AHR, AHRR, AIF1L, AJUBA, AK7, AKAP12, AKAP3, AKNA, AKR7A2, ALAD, ALDH16A1, ALDH1A3, ALDH1L2, ALG1, ALKBH7, ALPK1, ALPK2, ALS2CL, ALYREF, AMACR, AMDHD2, AMIGO2, AMN1, AMOTL2, ANAPC15, ANGPTL4, ANK2, ANKRD1, ANKRD12, ANKRD18B, ANKRD31, ANKRD33B, ANKRD39, ANKRD54, ANKS4B, ANTKMT, ANXA10, ANXA13, ANXA9, AP2M1, AP2S1, APOBEC3D, APOBEC3F, APOBEC3G, APOL2, APOL3, APOL4, APOL6, APRT, AQP1, ARAP2, ARHGAP42, ARHGEF19, ARHGEF28, ARHGEF38, ARHGEF39, ARID4B, ARID5B, ARK2N, ARL4D, ARL5B, ARL6IP4, ARMC6, ARRDC3, ARRDC4, ASAP1, ASAP2, ASB9, ASF1B, ASNS, ASPHD2, ASTN2, ASXL3, ATAD2B, ATAD3A, ATF3, ATF4, ATF7IP, ATOSA, ATP10A, ATP10B, ATP13A4, ATP2C2, ATP6V0D1, ATP6V0E2, ATPSCKMT, ATXN1, ATXN7, ATXN7L1, AURKA, AURKAIP1, B3GNT5, B3GNT7, B4GALT5, B9D1, B9D2, BACH1, BACH2, BAD, BAHCC1, BATF2, BAZ1A, BAZ2B, BBC3, BCAR3, BCAT1, BCKDHB, BCL10, BCL2A1, BCL2L11, BCL2L12, BCL2L14, BCL3, BCL6, BCL7C, BCL9L, BDH1, BDKRB2, BDNF, BEST1, BEST3, BHLHE40, BHLHE41, BIRC3, BIRC5, BLOC1S1, BLTP3A, BMF, BMP2, BMPER, BNIP5, BPGM, BRAF, BRICD5, BST2, BTG2, BTN2A2, BTN3A1, BUB1B, C11orf96, C12orf60, C16orf95, C1QTNF1, C1R, C1S, C1orf122, C1orf53, C21orf58, C21orf91, C2CD4B, C2orf72, C3, C3AR1, C5, C6orf132, C6orf58, C9orf85, CA12, CAB39, CACNA1D, CACNA1I, CACNG8, CACYBP, CALD1, CAMK1G, CAMK2B, CAMK2N2, CAMK4, CAMKMT, CAPN8, CAPS, CARD14, CARD16, CARS1, CASP1, CASP7, CASR, CAT, CCBE1, CCDC122, CCDC144A, CCDC146, CCDC157, CCDC174, CCDC34, CCDC74A, CCDC74B, CCL17, CCL2, CCL20, CCL22, CCL28, CCL5, CCN1, CCN2, CCNB1, CCNF, CCNL1, CCNT2, CCR1, CCSER1, CCSER2, CCT6B, CD14, CD22, CD274, CD2AP, CD320, CD55, CD68, CD69, CD70, CDC14A, CDC20, CDC25C, CDC45, CDCA2, CDCA3, CDH26, CDH6, CDK17, CDKL5, CDKN1A, CDKN2A, CDKN2AIP, CDKN2B, CDKN2C, CDKN3, CEACAM1, CEACAM19, CEACAM20, CEACAM5, CEACAM7, CEBPG, CELF6, CENPA, CENPI, CENPM, CENPO, CENPP, CENPT, CENPV, CEP350, CETN2, CFAP184, CFD, CFLAR, CGB5, CH25H, CHAC1, CHCHD6, CHD2, CHD9, CHDH, CHLSN, CHRNA5, CHRNB1, CHST13, CHST7, CHTF18, CIITA, CIMAP1B, CIMAP1C, CITED2, CLDN2, CLEC11A, CLEC4E, CLEC7A, CLIC4, CLIP3, CLK1, CLK4, CLN6, CLSTN2, CMC4, CMPK2, CNFN, CNKSR3, CNOT4, CNTN4, CNTNAP1, COL11A2, COL16A1, COL4A1, COL4A2, COL9A2, COLEC10, COMMD4, COMMD9, COMTD1, COPE, COPRS, COPS6, COX5B, COX6B2, COX8A, COXFA4L2, COXFA4L3, CP, CPEB2, CPEB3, CPEB4, CPED1, CPXM1, CR1L, CREB5, CREBRF, CRIP2, CRYM, CRYZ, CSF1, CSF2, CSF2RA, CSF3, CSGALNACT1, CSPG5, CSRNP1, CSRNP2, CTAGE4, CTDSPL, CTH, CTNND2, CTSO, CTXN1, CX3CL1, CXCL1, CXCL10, CXCL11, CXCL2, CXCL3, CXCL5, CXCL9, CXXC4, CXorf38, CYB561, CYBA, CYBB, CYLD, CYP11A1, CYP1A1, CYP1B1, CYP2B6, CYP2J2, CYP3A5, CYP4F3, CYP51A1, CYS1, CYTH4, DAB2IP, DAPP1, DBI, DCLRE1C, DCP1A, DCTPP1, DCXR, DDC, DDO, DDX43, DDX59, DDX60, DDX60L, DECR2, DEFB4A, DENND3, DEPDC7, DERL3, DGCR6, DGCR6L, DHCR24, DHCR7, DHRS1, DHRS9, DHX58, DIAPH2, DIPK1B, DLC1, DLG2, DLG4, DLGAP1, DLGAP5, DLL1, DLL3, DMBX1, DNAAF11, DNAAF3, DNAAF8, DNAH17, DNAJB4, DNLZ, DNPH1, DPCD, DPM3, DPP3, DPYSL3, DRAM1, DRC9, DSEL, DSG3, DTX3L, DTYMK, DUOX1, DUOX2, DUOXA2, DUS3L, DUSP1, DUSP10, DUSP16, DUSP5, DUSP8, DYNC2I2, DYNLT2B, DYRK1A, E2F2, EBI3, EBLN2, EBP, EDN1, EDN2, EFCAB13, EFHC2, EFNA1, EGFL6, EGFR, EGLN3, EGR1, EGR2, EGR3, EGR4, EHD4, EIF2AK2, ELN, ELOVL4, ELOVL6, EMP2, EMP3, ENDOG, ENKD1, ENKUR, ENTPD3, EPC1, EPHA2, EPHA4, EPHB6, EPN3, EPSTI1, ERBB4, ERCC4, ERCC6, ERCC6L, EREG, ERI3, ERLN, ERN1, ERRFI1, ERVMER34-1, ESPL1, ETS1, ETS2, ETV3, ETV6, ETV7, EXOC3L1, EXOC3L4, EYA1, F12, F3, FA2H, FADS2, FAM111B, FAM169A, FAM185A, FAM227B, FAM229A, FAM229B, FAM43A, FAM53A, FAM76A, FAM81A, FANCG, FANK1, FAP, FAS, FASN, FBN2, FBXL15, FBXL6, FBXO32, FBXO43, FBXO6, FBXO9, FBXW10, FBXW10B, FBXW9, FDFT1, FDPS, FDXR, FEM1C, FEN1, FER, FFAR2, FGD6, FGF19, FGF2, FGFR3, FHDC1, FHIP1A, FHIP2A, FHOD1, FILIP1L, FLNB, FLRT1, FLRT3, FLT3LG, FNDC3A, FNDC3B, FOS, FOSB, FOSL1, FOSL2, FOXK1, FOXN2, FOXO1, FOXO3, FRAT1, FRMD4A, FRMD4B, FRMD6, FRS2, FSD1L, FST, FSTL3, FUT1, FUT2, FUT3, FZD1, G0S2, GAB2, GADD45A, GADD45B, GAL3ST4, GALM, GALNT16, GAMT, GAS2, GATA3, GATA6, GATM, GBP1, GBP2, GBP3, GBP4, GBP5, GBP6, GBP7, GBX2, GCAT, GCHFR, GCKR, GCNT4, GCSH, GDF15, GEM, GFOD1, GFPT2, GFUS, GIMAP2, GINS2, GJB1, GJB4, GLDC, GLI2, GLP1R, GLP2R, GLS2, GLTPD2, GLYATL2, GLYCTK, GMPPB, GMPR, GNA13, GNB4, GOLGA8B, GOLIM4, GOLT1A, GPCPD1, GPM6B, GPR132, GPR137C, GPR143, GPR27, GPR37, GPR37L1, GPT2, GRK4, GSDMA, GSDMB, GSE1, GTPBP1, GTPBP2, GTSE1, GUCA1B, GYG2, GZF1, H1-0, H1-3, H1-4, H2AX, H2BC11, H2BC15, H3C6, H4C5, HAND1, HAP1, HAS2, HBEGF, HDAC9, HDIP1, HDX, HEG1, HELB, HELZ2, HERC5, HERC6, HES1, HES6, HINT3, HIVEP1, HIVEP2, HJURP, HLA-F, HMG20B, HMOX1, HNRNPAB, HOGA1, HPDL, HPGD, HR, HRG, HRH1, HS6ST1, HSD11B1, HSD11B1L, HSD17B14, HSD17B7, HSH2D, HSPA1A, HSPA8, HSPB8, HSPBP1, HSPE1, HTRA1, HYAL3, HYDIN, ICAM1, ICAM4, ICAM5, ID1, IDI1, IDO1, IER3, IER5L, IFI16, IFI35, IFI44, IFI44L, IFI6, IFIH1, IFIT1, IFIT2, IFIT3, IFIT5, IFITM1, IFITM2, IFITM3, IFNB1, IFNGR1, IFNGR2, IFNL1, IFNL2, IFNL3, IFNL4, IFT122, IGFBP6, IGFLR1, IGSF9, IHH, IKZF1, IKZF3, IL10RA, IL11, IL11RA, IL12A, IL13RA2, IL15, IL15RA, IL17C, IL17RB, IL18R1, IL1A, IL1B, IL22RA1, IL23A, IL2RG, IL32, IL34, IL4I1, IL6, IMMP1L, IMP3, IMPA2, INHBA, INHBE, INO80D, INSC, INTS6, IPCEF1, IPO4, IRAK2, IRF1, IRF2, IRF6, IRF7, IRF9, IRS2, ISG15, ISG20, ISYNA1, ITGA2, ITGAE, ITGAM, ITIH2, ITPKA, ITPKC, ITSN2, JAG1, JAK2, JARID2, JDP2, JMJD1C, JMJD8, JMY, JUN, JUNB, KATNB1, KBTBD2, KCNE4, KCNG1, KCNH3, KCNJ15, KCNK2, KCNMB4, KCNN1, KCNT2, KCNV1, KCTD17, KDM6A, KDM6B, KHDC1, KHK, KIAA0040, KIAA1217, KIF12, KIF18B, KIF20A, KIF21B, KIF22, KIF26B, KIF2C, KIF6, KIF9, KIFC1, KIRREL2, KIT, KLF10, KLF11, KLF2, KLF4, KLF5, KLF6, KLF9, KLHDC7B, KLHDC9, KLHL11, KLHL29, KMO, KNDC1, KPNA2, KPNA5, KPNA7, KRT16, KRT17, KRT23, KRT6B, KRT8, KRT81, KRT9, KRTAP1-1, KRTAP2-3, KSR1, KYNU, L1CAM, L3MBTL4, LACC1, LAGE3, LAMA2, LAMB3, LAMP3, LAMTOR4, LAP3, LATS1, LATS2, LCA5, LCN2, LCOR, LEKR1, LGALS9, LGALS9C, LGI2, LGR6, LHB, LIF, LIFR, LIG1, LIG4, LIPT2, LMNB1, LMNB2, LMO2, LRATD2, LRIF1, LRIG2, LRP2, LRP3, LRPAP1, LRRC26, LRRC31, LRRC45, LRRN3, LRTOMT, LRWD1, LSM7, LSS, LST1, LTB, LY96, LYN, LYNX1, LYST, MACC1, MACROD1, MAFF, MALL, MAML2, MANEAL, MANF, MAOB, MAP10, MAP1B, MAP2, MAP2K6, MAP3K13, MAP3K8, MAP6D1, MAST4, MB, MB21D2, MBD3, MBNL2, MBNL3, MCAT, MCCC1, MCM3, MCM4, MCM5, MCM6, MCM7, MCTP1, MDH1B, MEDAG, MEIS1, MESP1, METAP1D, METRN, MIEN1, MIER1, MIER3, MIF, MIPEP, MKI67, MKX, MLEC, MMAB, MME, MMP13, MNS1, MOB3C, MORC3, MORN2, MPC2, MPND, MPV17L, MPV17L2, MPZ, MRAP2, MRPL12, MRPL41, MRPS26, MSL2, MSTO1, MT2A, MTARC1, MTCL3, MTHFD2, MUC1, MUC12, MUC4, MVD, MVK, MX1, MX2, MXD1, MXD3, MXRA5, MYD88, MYH10, MYL6B, MYPN, MZF1, MZT2A, MZT2B, N4BP1, N4BP3, NAAA, NABP1, NACAD, NAMPT, NAT14, NAV2, NAV3, NCALD, NCAPD2, NCAPH, NCCRP1, NCF2, NCK1, NCLN, NCOA7, NDUFA11, NDUFA2, NDUFB11, NDUFB2, NDUFB7, NDUFS3, NDUFS7, NEB, NEDD1, NEDD4, NEDD9, NEFL, NETO2, NEURL1B, NEURL3, NFAM1, NFAT5, NFATC2, NFE2L2, NFE2L3, NFKB1, NFKB2, NFKBIA, NFKBID, NFKBIE, NFKBIZ, NGFR, NHERF1, NHP2, NHSL1, NICOL1, NID2, NIPAL4, NKD2, NKX3-1, NLRC5, NLRP1, NLRP3, NME1, NME3, NMI, NOC4L, NOD2, NOTUM, NPBWR1, NPFFR2, NPR1, NPR3, NPTX1, NPW, NPY1R, NR1D1, NR1D2, NR1I2, NR3C1, NR4A1, NR4A2, NR4A3, NRCAM, NRGN, NRIP1, NRTN, NSDHL, NT5DC2, NT5M, NTHL1, NUAK1, NUAK2, NUB1, NUBP2, NUDC, NUDCD1, NUDT18, NUDT8, NUP62CL, NUPR1, NXPH2, OAS1, OAS2, OAS3, OASL, OGFR, OGFRL1, OIP5, OLR1, ONECUT3, OPRL1, OPTN, ORAI2, ORC1, OST4, OTUD1, OTUD4, OVCA2, OXTR, P2RY6, PABIR3, PACSIN3, PADI1, PAFAH1B3, PAGR1, PALMD, PANK1, PAPOLG, PAQR9, PARD6A, PARD6B, PARD6G, PARP10, PARP12, PARP14, PARP8, PARP9, PASK, PATL2, PAWR, PCDH7, PCDHA13, PCGF5, PCK1, PCK2, PCOLCE2, PCSK1N, PCSK9, PCYT2, PDCD1LG2, PDE10A, PDE3B, PDE4B, PDE4D, PDGFA, PDGFB, PDGFD, PDP1, PDZD2, PDZK1, PEAR1, PEBP1, PELI1, PELI3, PER1, PER2, PEX5L, PFN1, PGBD4, PGLYRP2, PGP, PGRMC1, PHACTR2, PHACTR3, PHACTR4, PHB1, PHF11, PHLDB2, PHPT1, PIERCE1, PIEZO2, PIF1, PIGZ, PIK3AP1, PIK3R1, PIM1, PIM3, PIN1, PIP5K1A, PIWIL4, PKD1L2, PKD2, PKDCC, PKIA, PKP1, PLA1A, PLA2G10, PLA2G4C, PLA2G6, PLAAT2, PLAAT4, PLAAT5, PLAT, PLAU, PLAUR, PLCH2, PLCXD2, PLD1, PLD6, PLEKHA4, PLEKHG5, PLEKHG7, PLEKHO1, PLIN5, PLK1, PLK3, PLSCR1, PLSCR2, PLXNA2, PLXNC1, PMAIP1, PML, PMPCA, PMS2, PMVK, PNPT1, PNRC1, POLD1, POLD2, POLE4, POLR2F, POLR2L, POLR3K, POMT2, POP5, POU2F2, POU2F3, POU3F2, PPM1K, PPP1R15A, PPP1R15B, PPP1R16A, PPP2R2A, PPP2R5B, PPP4R2, PPP4R4, PPTC7, PRADC1, PRDM1, PRDX2, PREX1, PRG2, PRKAR1B, PRKAR2B, PRKCE, PRKD2, PRKG2, PROC, PROM2, PROSER2, PRPF31, PRPS1, PRR15L, PRR7, PRRG1, PRSS1, PRSS36, PSAT1, PSG4, PSMB3, PSMB8, PSMB9, PSORS1C1, PSRC1, PSTPIP2, PTAFR, PTBP2, PTDSS1, PTER, PTGER2, PTGER4, PTGS2, PTK2B, PTPN12, PTPRH, PTPRZ1, PTRH1, PTRHD1, PTX3, PXMP2, PYROXD1, QKI, QNG1, QPCTL, QRFPR, QTRT1, RAB11FIP1, RAB26, RAB30, RAB36, RAB42, RAB8B, RABEP2, RABGAP1L, RAD54L, RAET1L, RAMP1, RANBP1, RANBP3L, RARRES2, RASA2, RASGEF1B, RASGRP1, RASGRP3, RASL11A, RASSF4, RASSF6, RASSF9, RBAK, RBM11, RBM43, RBMS2, RBMS3, RCAN1, REC8, RECQL4, REEP1, REEP6, REL, RELB, RERG, RERGL, RESF1, RET, RFC2, RFPL1, RFTN1, RGMB, RGS9BP, RHCG, RHNO1, RHPN1, RIBC2, RICTOR, RIGI, RIMKLA, RIMKLB, RIN1, RIN2, RINL, RIOK3, RIPK2, RLF, RLN2, RNASEH2C, RND1, RND3, RNF111, RNF144B, RNF150, RNF152, RNF180, RNF19A, RNF19B, RNF213, RNF39, RNFT2, ROGDI, ROMO1, RORA, RP1L1, RPGRIP1L, RPS10, RPS19BP1, RPUSD1, RREB1, RRM2, RSAD2, RSF1, RSL24D1, RSRC2, RTP4, RUFY4, RUNDC3A, RUNX2, RUVBL2, S100P, SAA2, SAA4, SAC3D1, SACK1B, SACK1D, SACK1E, SALL1, SAMD1, SAMD4A, SAMD8, SAMD9, SAMD9L, SAMHD1, SAMSN1, SAP30, SAPCD2, SARS2, SAT1, SBNO2, SCARA3, SCD, SCGN, SCN3A, SCUBE1, SDC4, SDF2L1, SDK2, SDS, SEC16B, SEC24A, SECTM1, SELE, SEMA3A, SEMA3D, SEMA7A, SENP7, SEPSECS, SERPINA10, SERPINA6, SERPINB1, SERPINB2, SERPINB7, SERPINB9, SERPINE1, SERTAD2, SESN2, SF3B5, SFXN2, SGK1, SGK2, SH2B3, SH3TC1, SHFL, SHMT1, SHOX2, SHROOM2, SIDT1, SIGMAR1, SIK1, SIPA1L2, SIRPB2, SIVA1, SIX1, SIX4, SKIL, SKP2, SLC13A5, SLC15A3, SLC16A6, SLC16A9, SLC17A4, SLC1A2, SLC1A3, SLC1A4, SLC22A15, SLC25A1, SLC25A10, SLC25A18, SLC25A25, SLC25A28, SLC25A37, SLC25A51, SLC27A3, SLC28A3, SLC2A5, SLC2A8, SLC33A2, SLC34A2, SLC38A4, SLC39A3, SLC39A4, SLC3A2, SLC43A1, SLC4A4, SLC4A5, SLC5A1, SLC5A5, SLC66A2, SLC6A7, SLC6A9, SLC7A5, SLC8A2, SLC9B1, SLC9C2, SLCO5A1, SLFN5, SLIRP, SLX9, SMAD3, SMAD6, SMAD7, SMCHD1, SMO, SMURF1, SNAPC1, SNCA, SNPH, SNRNP25, SNRNP70, SNTA1, SNX16, SOCS1, SOCS2, SOCS3, SOD2, SOD3, SOSTDC1, SOX4, SOX9, SP100, SP110, SP140L, SP8, SPAG5, SPATA2L, SPATA31H1, SPATC1L, SPC24, SPC25, SPDEF, SPEN, SPOPL, SPP1, SPR, SPRR2A, SPRY2, SPSB1, SPTBN1, SPTSSB, SQLE, SRFBP1, SRGN, SRM, SRSF2, SSBP4, SSH1, SSNA1, SSTR2, ST3GAL1, ST6GALNAC3, ST6GALNAC5, STARD13, STAT1, STAT2, STAT4, STAT5A, STC2, STEAP1B, STEAP3, STK38L, STOX1, STRN3, STX11, STX19, STX1B, STXBP6, SULT1A1, SULT1C2, SUN3, SUSD3, SV2B, SWT1, SYCE1L, SYNGR1, SYNGR3, SYNJ1, SYNPO, SYNPO2, SYT1, SYT12, SYTL3, TACC3, TAF1D, TAF6L, TAGAP, TAGLN, TANK, TAP1, TAP2, TBC1D22B, TBCD, TBCEL, TBL3, TBX15, TCF7L2, TCP11L2, TCTN2, TCTN3, TDRD7, TELO2, TESC, TET1, TET2, TET3, TEX15, TFAP2A, TGDS, TGFB2, TGFBR3L, THAP11, THAP5, THAP9, THBD, THBS1, THEM6, THEMIS2, THOC3, THOP1, TIAM2, TICAM1, TICRR, TIGD6, TIMM13, TIMM21, TIMM8B, TINAG, TIPARP, TIPE1, TJP1, TLE4, TLK2, TLR1, TLR3, TLR6, TLR9, TM4SF4, TM7SF2, TMA7, TMCC1, TMEM106A, TMEM121, TMEM129, TMEM140, TMEM141, TMEM147, TMEM156, TMEM158, TMEM160, TMEM161A, TMEM201, TMEM213, TMEM223, TMEM238, TMEM256, TMEM40, TMEM45A, TMEM52, TMEM97, TMOD2, TMPRSS2, TMPRSS3, TMSB15A, TMSB15B, TMT1A, TMT1B, TMX4, TNF, TNFAIP2, TNFAIP3, TNFAIP6, TNFAIP8, TNFRSF10A, TNFRSF11B, TNFRSF1B, TNFRSF25, TNFRSF9, TNFSF10, TNFSF13B, TNFSF14, TNFSF15, TNIP1, TNKS2, TNS1, TNXB, TOMM40, TONSL, TOP2A, TP53BP2, TP53INP2, TP63, TPGS1, TPPP3, TPX2, TRABD2B, TRAF1, TRAFD1, TRANK1, TRAPPC2L, TRAPPC5, TRERF1, TREX1, TRIB1, TRIM14, TRIM16, TRIM21, TRIM22, TRIM25, TRIM29, TRIM36, TRIM38, TRIM5, TRIM54, TRIM56, TRIM6, TRIM69, TRIO, TRMT10B, TRMU, TRNP1, TROAP, TRPC4, TRPS1, TRPV6, TSC22D2, TSNAXIP1, TSPAN10, TSPAN12, TSPAN2, TSR3, TTBK2, TTC39B, TTLL11, TTLL6, TUB, TUBA1A, TUBA1B, TUBB2B, TUBB4B, TUBE1, TUFT1, TUSC2, TXNDC5, TXNIP, TYMP, TYMS, UBA7, UBASH3A, UBD, UBE2L6, UBN2, UBQLNL, UBXN11, UBXN8, UCP2, UGCG, UHRF1, ULBP1, ULK1, ULK4, UNC13A, UPK1B, UQCC5, UQCR11, UROD, USP18, USP25, USP42, USP43, USP53, VASH1, VAV1, VAV3, VCAM1, VCAN, VCPIP1, VEGFA, VEGFC, VEZF1, VGLL3, VIL1, VMA22, VWA1, VWF, WARS1, WDR18, WDR54, WDR90, WFDC5, WFS1, WWOX, XAF1, XDH, XKR9, XRN1, YARS1, YOD1, YPEL4, ZBED8L, ZBP1, ZBTB10, ZBTB20, ZBTB21, ZBTB33, ZBTB37, ZBTB38, ZBTB43, ZBTB6, ZC3H12A, ZC3H12C, ZC3H4, ZC3H6, ZC3HAV1, ZCCHC2, ZCCHC8, ZEB1, ZEB2, ZFHX2, ZFHX3, ZFHX4, ZFP36, ZFP36L1, ZFP36L2, ZFX, ZFYVE21, ZMAT1, ZNF107, ZNF121, ZNF14, ZNF140, ZNF175, ZNF184, ZNF185, ZNF197, ZNF217, ZNF222, ZNF224, ZNF254, ZNF264, ZNF267, ZNF274, ZNF277, ZNF280C, ZNF280D, ZNF292, ZNF304, ZNF311, ZNF320, ZNF333, ZNF382, ZNF385C, ZNF404, ZNF419, ZNF426, ZNF43, ZNF430, ZNF431, ZNF433, ZNF436, ZNF44, ZNF441, ZNF442, ZNF460, ZNF462, ZNF484, ZNF488, ZNF493, ZNF497, ZNF501, ZNF502, ZNF506, ZNF511, ZNF518A, ZNF543, ZNF562, ZNF564, ZNF570, ZNF580, ZNF608, ZNF613, ZNF615, ZNF620, ZNF624, ZNF627, ZNF644, ZNF654, ZNF671, ZNF674, ZNF675, ZNF697, ZNF708, ZNF737, ZNF763, ZNF771, ZNF772, ZNF791, ZNF805, ZNF83, ZNF91, ZNF92, ZNFX1, ZNG1F, ZSCAN12, ZSCAN31, ZSWIM4, ZWINT, ZXDA
